Paper: PMC11655816
Gene lists read by software from the paper's tables and supplementary files (Rummagene). Names were converted to human gene symbols, whatever the organism studied; row order is not kept.

Column: 12672_2024_1664_MOESM6_ESM.docx-0-Gene
Genes (21): ARC, CCDC149, CENPH, CPM, DDIT4, EVI2B, FAM86B1, FNDC3B, GPR61, HNRNPA1, HYCC1, LMO7, MGAT2, SDE2, SGCD, SLC1A6, SLC25A23, SLCO1C1, SNX10, UBE2D2, XPOT
